Paper: PMC7995718
Source: Rummagene, which extracts columns of genes from supplementary tables. Genes are given as human symbols even where the study used another organism, and not in the table's order.

Column: 12920_2021_943_MOESM2_ESM.xls-Retained_Variants-gene
Caption: The sequencing of 457**2**  Additional file 2: All variants detected in the clinical exome sequencing. Dataset analized will be accessible with the following link: https://www.ncbi.nlm.nih.gov/sra/PRJNA706860
Genes (139): OTOF NAV2 MAP3K1 PCLO ADAMTSL4 TAAR9 FLG CYB5R4 SLC6A13 ZFP90 TRPM3 NEB ASXL1 CTRC ST8SIA5 SRCAP TPCN2 XYLT1 MC1R PER1 CAMSAP2 LGI1 SCN9A ACAD9 LTBP2 SYNE1 AURKA ABCC11 FOXM1 VWF MYO15A UTRN USH1C ZFAT VLDLR TNFRSF10B LRP1 LPIN2 MGMT CACNA1H USH2A GCGR TTN NEDD4 MGAT5B KMT2D SLC25A19 PRSS1 ADAMTS10 DNAH5 FKBP4 DOCK6 ACACB B4GALT4 NUP214 SGCD SLC11A2 AGXT2 CYP7A1 NPHP4 ADAMTSL3 SPTBN5 PLAGL1 KRT2 ALG12 TPTE RTN2 ARID1B P2RX1 PPP1R3A APTX APOB HTR3A BBS9 SMO CLK2 UROD IGFALS LRP5 TAF15 PXDN NLRP2 CCBE1 CACNB2 IFT88 CCL5 HSPG2 EIF4E MPDZ ZFHX3 FSCN2 HLX CPZ ARHGAP26 BBS12 ZEB2 SLFN5 MFN2 CHIT1 MUC5B BRWD1 VIPAS39 RNF213 CACNA1E DSG2 ATXN7 ABO CD96 SH3BP2 JPH3 UVSSA THBS2 NDUFB9 HMMR GNMT IL6ST BMP4 NUMA1 PEX3 ATXN3 MCM6 FUT2 CECR2 SCN7A GOSR2 PRLH LTBP4 KLK1 KMT5B PREPL PLEKHG5 ROR2 UNC5C SLITRK1 TMPO NLGN4X NPAT ZNF526 POP1
